Paper: PMC9153204
Source: Rummagene, which extracts columns of genes from supplementary tables. Genes are given as human symbols even where the study used another organism, and not in the table's order.

Column: 12263_2022_708_MOESM1_ESM.docx-0-SNPS_CHR_Nearby_EA_EAF_Gene_2
Caption: Status (GIS) consortium conducted a meta-analysis of the largest genome-wide association studies (GWASs), including **1**  Additional file 1: Table S1. Iron status on genome-wide significance level biomarker-related SNPs and included in all three main SNPs and secondary analysis of the main analysis. Table S2. Additional information was amplified for three major SNPs
Genes (10): ABO BMAL1 FADS2 HFE NAT2 TEX14 TF TFR2 TFRC TMPRSS6
